Paper: PMC4132705
Source: Rummagene, which extracts columns of genes from supplementary tables. Genes are given as human symbols even where the study used another organism, and not in the table's order.

Column: supp_gku535_nar-00890-met-h-2014-File007.doc-0-Gene
Caption: SUPPLEMENTARY DATA
Genes (14): GAPDH, ROCK1, PAK2, ERBB2, ACVR2A, SGK3, TAF1, ACVR1, MYLK, CSNK2A2, NEK10, HK1, AKT1, EPHB2
